Paper: PMC10096752
Gene lists read by software from the paper's tables and supplementary files (Rummagene). Names were converted to human gene symbols, whatever the organism studied; row order is not kept.

Column: molecules-28-03271.nxml--Enzyme_Type
Caption: between the activation and inhibition of the multiple receptors identified as targets of CBD (**Table 5**)  Targets of CBD on neurological diseasesTRPV1-2FAAHGABAARGPR3GPR6TRPV1
Genes (6): AANAT, CYP1A2, CYP2B6, CYP2E1, CYP3A4, FAAH
